Paper: PMC13752275
Source: Rummagene, which extracts columns of genes from supplementary tables. Genes are given as human symbols even where the study used another organism, and not in the table's order.

Column: v1.xml-Table_1-Gene_name
Genes (20): CCPG1, HS2ST1, CLEC4G, GOLIM4, MGAT4A, ASGR1, BST2, COLEC12, OLR1, MGAT4B, EXTL3, CLEC12B, CD207, FUT8, PLVAP, GOLM2, CLEC10A, SCARA5, GOLM1, CKAP4
